Source: Rummagene, which extracts columns of genes from supplementary tables. Genes are given as human symbols even where the study used another organism, and not in the table's order.

Genes (17): GATA4 WT1 SLIT3 PBX1 MYRF NDST1 NR2F2 ZFPM2 FREM2 FREM1 KIF7 GATA6 GLI3 GPC3 SOX7 FRAS1 ROBO1
Column: v1.xml-Table_1-Gene

Paper: PMC6994346
